Paper: PMC10009981
Source: Rummagene, which extracts columns of genes from supplementary tables. Genes are given as human symbols even where the study used another organism, and not in the table's order.

Column: 40246_2023_469_MOESM2_ESM.xlsx-Sheet1-Supplementary_Table_2_The_cuproptosis-related_lncRNAs
Genes (18): ATP7A ATP7B CDKN2A DLAT DLD DLST FDX1 GLS LIAS LIPT1 LIPT2 MTF1 NFE2L2 NLRP3 PDHA1 PDHB SLC31A1 SLC31A2
